Source: Rummagene, which extracts columns of genes from supplementary tables. Genes are given as human symbols even where the study used another organism, and not in the table's order.

Genes (8): PPP1R3A, NFIB, CCNL1, AMPH, FADS1, CSNK1A1L, RBFOX1, ADIPOQ
Column: nihms848557.nxml--Nearest_gene
Caption: at P<1.0x10−5 (Figure S1) and we meta-analyzed 8 loci using HAPO and Gen3G data (**Table 2**)  Results of meta-analyses of adiponectin levels in pregnant women in HAPO and Gen3GModel 2BetaCCNL1ADIPOQAMPHPPP1R3ANFIBFADS1CSNK1A1LA2BP1

Paper: PMC5404994
